Paper: PMC13670623
Source: Rummagene, which extracts columns of genes from supplementary tables. Genes are given as human symbols even where the study used another organism, and not in the table's order.

Column: 12967_2026_8836_MOESM6_ESM.xlsx-Figure_6-Figure6_B
Genes (8): CCL2, HLA-DRA, CD86, CD274, CXCL2, TGFB1, IL10, MRC1
